Paper: PMC6566390
Source: Rummagene, which extracts columns of genes from supplementary tables. Genes are given as human symbols even where the study used another organism, and not in the table's order.

Column: nutrients-11-01085.nxml--Unnamed_2
Caption: the exposure were derived from the publicly available summary statistics of the GWAS meta-analysis (**Table 1**)  Genome-wide significant single nucleotide polymorphisms (SNPs) for natural log-transformed 25(OH)vitamin D concentrations and their association with broad depression and depressive symptomsGeneGCCYP2R1NADSYN1_DHCR7AMDHD1SEC23ACYP24A1
Genes (5): CYP2R1, CYP24A1, GC, AMDHD1, SEC23A
